Paper: PMC6467287
Source: Rummagene, which extracts columns of genes from supplementary tables. Genes are given as human symbols even where the study used another organism, and not in the table's order.

Column: v1.xml-Table_1-Unnamed_0
Genes (11): BBS9 C2 C3 C4A C5 C6 NUCLEOLIN PLAC8 POLR3G SUPT20H TBL1XR1
